Paper: PMC9821744
Gene lists read by software from the paper's tables and supplementary files (Rummagene). Names were converted to human gene symbols, whatever the organism studied; row order is not kept.

Column: ijms-24-00876.nxml--Target
Caption: system was characterised by integrating a Z sequence (5′-ACTGAACCTGACCGTACA-3′) to the FAM-tagged UniprimerTM probe (**Table 2**)  Primers used in the studyALCAMCD6L1CAMSRCEzrinMoesinGAPDH
Genes (5): SRC, L1CAM, GAPDH, ALCAM, CD6
